Paper: PMC6015554
Source: Rummagene, which extracts columns of genes from supplementary tables. Genes are given as human symbols even where the study used another organism, and not in the table's order.

Column: v1.xml-Table_3-Unnamed_0
Genes (12): CCL2, CCL4, CCL5, CXCL10, CXCL5, CXCL9, EGF, HGF, IL15, IL22, IL4, IL6
